Paper: PMC10825660
Gene lists read by software from the paper's tables and supplementary files (Rummagene). Names were converted to human gene symbols, whatever the organism studied; row order is not kept.

Column: mmc1.pdf-1-rel_expHrMeOssXi1on
Genes (20): ASNS, CDKN1A, CEBPG, CTH, EIF1B, ERRFI1, FOSL1, GPT2, ITGB8, ITPRIP, KYNU, LIF, MTHFD2, NAMPT, PLIN2, PTGS2, RND3, TCEA1, TXNRD1, VEGFA

Column: mmc1.pdf-3-CBS
Genes (9): AKR1C1, ASNS, CTH, G6PD, GCLM, ME1, NQO1, SLC7A11, TXNRD1

Column: mmc1.pdf-10-Gene
Genes (22): ACTB, AKR1C1, ASNS, CBS, CCN1, CTH, DCT, FOSL1, G6PD, GCLM, HMOX1, ME1, MITF, MLANA, MMP1, MMP3, NFE2L2, NQO1, RPS14, SLC7A11, TXNRD1, TYR
